Gene lists read by software from the paper's tables and supplementary files (Rummagene). Names were converted to human gene symbols, whatever the organism studied; row order is not kept.

Genes (90): ACTB ALDH1L2 ASPM AURKA BASP1 BRCA2 C1QL1 CCNB1 CDC42EP1 CDK1 CENPE CENPF CENPU CKB CLSPN CLU CNR1 CPE CPLX2 CRYAB CYSRT1 DCBLD2 DCC DEK DIRAS3 DLGAP5 FABP5 FABP7 FDXR FST GDF15 GRIK3 H1-1 H1-2 H1-3 H1-4 H1-5 H2AC20 H2AZ1 H4C3 HLA-DRA HMGA1 HMGB1 HMGB2 HMMR HOXA9 HSP90AA1 HSPD1 IGFBP5 IGFBPL1 INA KIF21B KIF26A KPNA2 MAN1A1 MKI67 NCAN NPAS1 NRP1 NSG1 NUCKS1 ODC1 PAK3 PDLIM1 PGF PHTF2 PLK1 PTPRZ1 PTTG1 RPS5 SCRG1 SGO2 SNRPE SPARC SQSTM1 STC2 SYDE2 SYT4 TMSB4X TOP2A TPX2 TSHZ2 TUBA1A TUBA1B TUBB TYMS UBE2C UNC5B VGF VSNL1
Column: noac143_suppl_supplementary_table_s2.docx-0-gene_id
Caption: clusters display upregulated PTPRZ1 and FABP7, markers of radial glial cells (Supplementary Figure 4A; **Supplementary Table 2**)  Click here for additional data file

Genes (77): ACTA2 ADAMTS9 AK5 ANGPT2 APOE ASPM ATAD2 BUB1 CALD1 CCDC15 CCNB1 CDC20 CDC45 CDC6 CDK1 CENPE CENPF CEP55 CKB CLSPN COL1A1 COL6A1 COL6A2 CRYAB DLGAP5 DNAJC9 E2F1 FABP5 FABP7 FN1 GABBR2 GAP43 GMNN H1-1 H1-3 H1-5 H2AC20 H2AZ1 H4C3 HELLS HMGB2 HMMR IFI16 KIF20B LGALS3 MCM10 MCM3 MCM4 MCM5 MCM6 MCM7 MIS18BP1 MKI67 MRAS MSH6 NCAPG NEFL NEIL3 NUF2 OLFM2 PCNA PGF PTN PTPRZ1 PTTG1 RAD21 SCRG1 TACC3 TMEM158 TPX2 TUBB TUBB4B TYMS UNC5B USP1 VSNL1 WDHD1
Column: noac143_suppl_supplementary_table_s2.docx-0-gene_id_1
Caption: clusters display upregulated PTPRZ1 and FABP7, markers of radial glial cells (Supplementary Figure 4A; **Supplementary Table 2**)  Click here for additional data file

Paper: PMC9713526
